Paper: PMC6880522
Source: Rummagene, which extracts columns of genes from supplementary tables. Genes are given as human symbols even where the study used another organism, and not in the table's order.

Column: IJBMS-22-0989.nxml--Unnamed_4
Caption: used as the internal reference gene. The sequence of specific primers is listed in **Table 2**  Specific primers sequences to evaluate the gene expression for IFN-γ, IL-4, IL-10, IL-17, TGF-β, and FOXP3GAPDHIFN-γIL-4IL-10IL-17TGF-βFOXP3
Genes (5): FOXP3 GAPDH IL10 IL17A IL4
